Paper: PMC10996879
Gene lists read by software from the paper's tables and supplementary files (Rummagene). Names were converted to human gene symbols, whatever the organism studied; row order is not kept.

Column: cn3c00826.nxml-Table_1-Unnamed_0
Genes (13): WDR1 YWHAZ TAGLN2 MB ACTN1 RSU1 PFN1 MGLL THBS1 CORO1A ACTG1 ACTBL2 HSP90AA1

Column: cn3c00826_si_001.pdf-2-ACTG1
Genes (6): MGLL PFN1 CORO1A RSU1 SH3BGRL FHL1

Column: cn3c00826_si_001.pdf-3-Unnamed_0
Genes (5): PARVB CORO1B MSN CAPZA2 WDR1
